Gene lists read by software from the paper's tables and supplementary files (Rummagene). Names were converted to human gene symbols, whatever the organism studied; row order is not kept.

Genes (7): TUBA1A, PCDH19, PAFAH1B1, PRRT2, SCN1A, KCNT1, CACNA1C
Column: ijms-21-00482.nxml--Gene
Caption: neurons to study genetic epilepsy, with particular focus on the specific forms listed in **Table 1**  Summary of iPSC-based models of epilepsySCN1AKCNT1PCDH19TSC17p13.3 deletionLIS1TUBA1ACACNA1CPRRT2

Paper: PMC7013950
